Paper: PMC4755138
Gene lists read by software from the paper's tables and supplementary files (Rummagene). Names were converted to human gene symbols, whatever the organism studied; row order is not kept.

Column: IJC-137-2589.nxml--Unnamed_0
Caption: Table **6**  Overexpression and increased copy number of genes participating in spindle checkpoint in CpG island methylator phenotype (CIMP)‐positive clear cell renal cell carcinomas (RCCs)Gene symbolAURKAAURKBAURKCBIRC5BUB1CASC5CBX3CCNA2CCNB1CDC20CDK1CDT1CENPECENPHHIST1H1BKIF11KPNB1LMNB1MAD2L1NDC80NEK2PKMYT1PLK1SPC24SPC25TUBA1BTUBB2A
Genes (46): ANKRD26, ATM, B4GALNT3, BAP1, BIRC6, CABIN1, CD6, CELSR1, CELSR2, CNNM4, CTNND1, CUBN, DNAH10, DNAH2, DNAH5, EIF4G3, EPHA6, ERICH6, FAM111B, FHAD1, FOXN2, HAUS8, HIP1, KDM5C, LAMC2, LRBA, MED13L, MIS18BP1, MTOR, NCOA1, PARP8, PBRM1, PCDHGB3, PLCE1, POLR2A, RP1, SETD2, SLC25A12, SPTA1, TICRR, TJP1, TNFSF11, TTN, VHL, WDFY3, ZZZ3
